Gene lists read by software from the paper's tables and supplementary files (Rummagene). Names were converted to human gene symbols, whatever the organism studied; row order is not kept.

Genes (16): AGA, AGT, ATM, DOCK11, GAA, GCA, GCG, GGCT, GGT1, GLS, GLYAT, GUCY2C, ITGA2B, MPG, QPCT, SERPINA1
Column: 1756-3305-7-319.pdf-4-Codon_1

Paper: PMC4105107
